Source: Rummagene, which extracts columns of genes from supplementary tables. Genes are given as human symbols even where the study used another organism, and not in the table's order.

Genes (70): FCGR1A, KCNJ8, VAMP2, PTGER2, MAP1A, BDKRB2, NR3C1, FLT1, MS4A2, SV2A, KCNMA1, DPP4, FGFR1, C3, GAA, MMP9, PTGER3, PROS1, PDE5A, ICAM1, NPR2, ABL1, ADH1B, PTGS1, SCN3A, PDE3A, ITGB3, PTGFR, ABCA1, HTR2A, UGCG, GLRB, VWF, MMP1, FCGR2C, EDNRA, FGF2, JUN, BCHE, MAP2, FGF1, TEK, KDR, IL1R1, F8, CXCR4, MMP3, ITGA4, TBXA2R, ADRA2A, VKORC1, MMP13, PTGIR, TUBA1A, PTGIS, AGTR1, AOC3, CCL2, FCGR2B, HTR2B, MMP2, SLC6A1, PDGFRA, VDR, NPR1, TFPI, PDGFRB, HRH1, PDE4B, PLAT
Column: pone.0165059.s004.xlsx-ECM_target_connectivity_matrix-Gene_Symbol
Caption: datasets and was enriched in extracellular matrix and cell adhesion functions (P < 10−5, **S4 Table**)  S4 Table contains supporting information for the extracellular matrix module case study.(XLSX)  Click here for additional data file

Paper: PMC5100910
